Paper: PMC5390313
Gene lists read by software from the paper's tables and supplementary files (Rummagene). Names were converted to human gene symbols, whatever the organism studied; row order is not kept.

Column: srep46321-s3.xls-Clusters-Unnamed_1
Caption: Supplementary Table S3
Genes (577): AARSD1, ABCB4, ABCB5, ABCB7, ABCC11, ABCC4, ABCD1, ABCD2, ABCD3, ABCD4, ACAP1, ACTN2, ACTN4, ADAM11, ADAM15, ADAM18, ADAM19, ADAM2, ADAM20, ADAM23, ADAM29, ADAM30, ADAM33, ADAM9, AFP, AKAP8, ALB, AMOTL2, ANAPC2, ANAPC4, ANGPT1, ANGPT2, ANGPT4, ANGPTL3, ANGPTL4, ANGPTL5, ANGPTL7, AOC1, AOC2, AOC3, AP1M1, AP2A1, AP3M1, AP3M2, AP4M1, APOE, APPL1, APPL2, ARHGAP10, ARHGAP25, ARHGAP26, ARHGAP45, ARHGEF4, ATG16L2, ATP13A2, ATP1A4, ATP2A1, ATP2A3, ATP2B1, ATP2B2, ATP2B3, ATP2B4, ATP5F1A, ATP6V0A1, ATP6V0A2, ATP6V1E1, ATP8A1, ATP8B2, ATP9A, ATP9B, BAG3, BBS1, BBS7, BCAS2, BEGAIN, BFSP1, BLZF1, BMERB1, BMP2K, BRF1, BST2, BTRC, CACTIN, CALR, CANX, CBY2, CCDC121, CCDC172, CCDC22, CCDC38, CCDC42, CCDC70, CCDC77, CCDC90B, CCDC92, CCDC93, CCT5, CCT6A, CCT8L2, CDH1, CDH11, CDH12, CDH15, CDH16, CDH18, CDH19, CDH2, CDH20, CDH22, CDH24, CDH26, CDH4, CDH5, CDH6, CDH8, CDHR1, CENPH, CENPK, CEP112, CEP152, CEP70, CFAP184, CFAP263, CFAP74, CHMP7, CHRNA1, CHRNA10, CHRNA3, CHRNA4, CHRNA5, CHRNA6, CHRNA7, CHRNA9, CHRNB1, CHRNB3, CHRNB4, CHRND, CHRNE, CKAP4, CLEC1A, CLGN, CNOT3, CNTROB, COG7, COMMD8, COMP, COPB2, CPQ, CTSL, CTSS, CUL2, CUL3, CUX1, DCHS2, DCTN2, DES, DMGDH, DNAAF4, DNAJA1, DNAJA2, DNAJA4, DPP6, DPP8, DPP9, DRC4, DSC1, DSC2, DSC3, DSG4, DSTYK, DTNBP1, DYNC2H1, DZIP3, EMC1, EMILIN1, EMILIN2, EMILIN3, ENOX2, EPB41L5, ERAP2, ERC1, ETF1, EVC2, EVI5L, EXOC1, F13A1, FAM76A, FARP1, FBXW7, FCSK, FGD1, FGFR1OP2, FGG, FGL1, FILIP1, FKBP5, FLOT1, FLRT1, FOLH1, FOXP1, FOXP2, FSD1L, FTCD, FUT8, GABRA1, GABRA3, GABRA4, GABRA6, GABRB2, GABRB3, GABRG2, GABRP, GABRQ, GAS7, GBP2, GBP4, GBP5, GBP6, GBP7, GCK, GFAP, GLE1, GLRA2, GLRB, GOLM2, GOPC, GPHN, GSN, GUSB, HAUS1, HAUS3, HDAC5, HK1, HK2, HSF2BP, HSP90B1, HSPA12B, HSPA14, HSPA2, HSPA5, HSPA6, HSPA8, HSPA9, HSPD1, HTR3B, HTR3C, HTR3E, HYOU1, IFIH1, IFT38, IFT57, IGHMBP2, IKBIP, IQCB1, ITGA10, ITGA3, ITGA5, ITGA6, ITGA9, ITGB1, ITGB2, ITGB3, ITGB5, ITGB6, ITGB8, ITIH4, JAG1, JAG2, JAKMIP1, KALRN, KIAA1217, KIF11, KIF18A, KIF1B, KIF20A, KIF27, KIF9, KLC4, KLHL6, KRT1, KRT12, KRT16, KRT17, KRT19, KRT20, KRT222, KRT23, KRT24, KRT25, KRT31, KRT33A, KRT33B, KRT34, KRT36, KRT38, KRT6A, KRT6B, KRT7, KRT71, KRT72, KRT73, KRT76, KRT78, KRT79, KRT8, KRT82, KRT83, KRT84, KRT85, KRT9, LCA5L, LDLR, LINGO1, LINGO2, LMNA, LMNB1, LMNB2, LNPEP, LONP1, LRFN3, LRP8, LRPAP1, LRRC4, LRRC45, LRRC4C, LRRFIP1, LRRFIP2, LRRN2, LTA4H, MAN2A1, MAN2B2, MANBA, MAP3K10, MCOLN1, MCOLN3, MCUR1, MED16, MEFV, MFAP1, MICAL1, MICALL2, MIPOL1, MMP1, MMP10, MMP13, MMP16, MMP19, MMP2, MMP27, MMP3, MMP8, MMRN1, MNS1, MOCS3, MPRIP, MRPL11, MSH2, MSH6, MTG2, MTIF2, MTTP, MTUS1, MVP, NAALAD2, NAALADL1, NAP1L3, NDC80, NDEL1, NHEJ1, NOS2, NOS3, NPC1, NPHP3, NUP54, NUP62, NUP88, OLFM1, OLFM2, OPHN1, ORC1, PAH, PAXBP1, PCDH1, PCDH11X, PCDH11Y, PCDH12, PCDH18, PCDH19, PCDH20, PCDH7, PCDH8, PCDH9, PCDHA13, PCDHAC1, PCDHAC2, PCDHB1, PCDHB10, PCDHB12, PCDHB13, PCDHB14, PCDHB15, PCDHB2, PCDHB3, PCDHB4, PCDHB5, PCDHB7, PCDHGA12, PCDHGC3, PCDHGC4, PCDHGC5, PDCD6IP, PDE8B, PHC1, PIBF1, PIK3CD, PIK3R1, PIK3R2, PIWIL2, PKD2, PKD2L1, PKLR, PLCB1, PLCB3, PLCD1, PLCG1, PLCZ1, PLEKHA5, PLEKHA7, PLEKHG3, PLEKHG5, PML, POLR1C, POLR2C, PPP1R9A, PRKCSH, PSMC3, PSMC3IP, RARS1, RBBP8, RET, RIBC1, RIGI, RMC1, RNPEP, RO60, ROCK1, ROR2, RSPH3, RTCA, SCIN, SEC14L2, SEC14L3, SEC14L4, SEC23A, SEC23B, SEC24C, SHROOM1, SIKE1, SLC30A2, SLC30A4, SLC30A5, SLC30A6, SLC30A7, SLC30A8, SLK, SMARCC2, SMC1A, SMC3, SMC6, SMOC2, SNX29, SNX4, SNX7, SPAG16, SPAG5, SPATA13, SPC25, SPEF2, SRGAP1, SRGAP3, ST14, STAT1, STAT2, STAT4, STAT5A, STAT5B, STAT6, STMN1, STMN4, STX11, STX19, STX4, SUV39H2, SYCE1, TACC1, TAF7, TAOK2, TARS3, TAX1BP1, TBC1D2B, TCIRG1, TCP1, TEKT1, TEKT3, TEKT4, TEKT5, TFF2, TFRC, TGM1, THBS4, THOC5, TIE1, TLK1, TLK2, TMCC2, TOP1, TOP1MT, TOP3A, TPM1, TPM3, TPM4, TRAF2, TRAF3, TRAF5, TRAIP, TRAK1, TRAP1, TRHDE, TRIM10, TRIM2, TRIM23, TRIM27, TRIM28, TRIM29, TRIM3, TRIM33, TRIM34, TRIM35, TRIM37, TRIM4, TRIM41, TRIM43, TRIM46, TRIM47, TRIM49, TRIM52, TRIM55, TRIM56, TRIM65, TRIM69, TRIM7, TRIM72, TRIM74, TRIM9, TSC1, TSKS, TUBB1, TXLNA, TXLNG, UNK, USHBP1, UTP14A, UVRAG, VARS1, VCL, VCP, VMO1, VPS16, VPS37C, VPS39, WFIKKN1, WTAP, XRCC4, ZACN, ZC4H2, ZP4, ZWINT
